Source: Rummagene, which extracts columns of genes from supplementary tables. Genes are given as human symbols even where the study used another organism, and not in the table's order.

Genes (10): CCN2, COL3A1, ZEB1, DCN, SERPINE1, SMAD1, KLF4, PLAU, SIRT1, PTEN
Column: wound.2016.0711.nxml--Target
Caption: the pathogenesis of major wound complications, such as pathological scars and chronic non-healing wounds (**Table 3**)  MicroRNAs in wound complicationsKLF4CTGFDCNSMAD7, PTENZEB1PAI1PLAUCOL1A1, COL3A1COL3A1PTENDDR1, PODXLSMAD1SIRT1GATA2, VEGFR2BCL2, HIF1A, VEGFATSP1, TSP2, SHC1, SEMA6AZO1ZO1, ZO2

Paper: PMC5346954
